Gene lists read by software from the paper's tables and supplementary files (Rummagene). Names were converted to human gene symbols, whatever the organism studied; row order is not kept.

Genes (10): ALLC CARD9 CLEC16A FUT2 GGT1 IL17REL REL SH2B3 SLCO1B1 UBASH3A
Column: v1.xml-Table_2-Unnamed_3

Paper: PMC3399030
